Source: Rummagene, which extracts columns of genes from supplementary tables. Genes are given as human symbols even where the study used another organism, and not in the table's order.

Genes (15): AFM, APOB, APOD, APOF, ATRN, C3, CFI, FCN3, HABP2, LGALS3BP, PROZ, SERPINA1, SERPINF1, TGFBI, VTN
Column: mmc1.pdf-0-protein; mmc11.pdf-38-protein

Genes (15): AMBP, APCS, APOD, APOF, ATRN, C4BPA, C4BPB, CD5L, CFP, F2, FCN3, HABP2, PRB3, RBP4, SERPINF1
Column: mmc1.pdf-1-protein; mmc11.pdf-39-protein

Genes (14): AFM, APOB, APOF, ATRN, C3, CFI, CLU, FCGBP, FCN3, HABP2, HGFAC, SERPINF1, TGFBI, VTN
Column: mmc1.pdf-3-protein; mmc11.pdf-41-protein

Genes (15): AFM, AGT, ANG, APCS, HRG, NDUFB6, ORM1, ORM2, PF4, PF4V1, RBP4, SERPINA4, SERPING1, TBCA, TPM2
Column: mmc1.pdf-6-Unnamed_0; mmc11.pdf-44-Unnamed_0

Genes (35): CD63, CP, CRELD2, CTSH, EIF3M, EIF4G3, FGA, FGG, GOLGA5, HBG1, HECTD1, LAMB2, LBP, LGALS1, LPCAT2, LRG1, MAPRE1, MRC2, NADSYN1, NME2, PEX14, PHYH, PRPF31, PSMC5, PSMD10, RELA, SCLY, SELENOP, SPTA1, TUFM, UCHL5, UPF1, VPS35, VWA8, YTHDF3
Column: mmc1.pdf-7-Unnamed_0; mmc11.pdf-45-Unnamed_0

Genes (12): CFI, FGG, HSD17B2, LRG1, NME2, ORM2, PSMD10, SAMHD1, SEH1L, SERPINF1, UPF1, YTHDF3
Column: mmc1.pdf-8-protein; mmc11.pdf-46-protein

Genes (9): AGRN, CDHR2, FABP4, GALE, HRG, HSPG2, LAMB2, PLIN2, PTGES3
Column: mmc1.pdf-9-protein; mmc11.pdf-47-protein

Genes (5): AFM, APOF, AZGP1, PCSK9, S100A6
Column: mmc1.pdf-10-Variable; mmc11.pdf-48-Variable

Genes (85): A1BG, AFM, AGT, AHSG, AMBP, ANG, ANXA5, AP1M1, APCS, APOA2, APOD, APOH, APOM, AZGP1, BNC2, C3, CAMP, CCL16, CD59, CFB, CFD, CFL1, CLEC3B, CLU, COL6A3, CRP, CSF1, CST3, CYCS, DEFB1, DNAH3, DNM1L, F2, HPX, HRG, HYDIN, IGFALS, IGFBP3, INHBC, ITIH2, KRT14, LASP1, LBP, LCAT, LMAN2, LRG1, LUM, LYZ, MB, MINPP1, MYL6, NDUFAF1, NDUFB6, ORM1, ORM2, PF4, PF4V1, PGLYRP2, PLEKHM1, PRAP1, PRDX6, PSME4, RARRES2, RBP4, RNASE4, RYR3, SELENOP, SERPINA4, SERPINA7, SERPINC1, SERPING1, SOD3, TAGLN2, TBCA, TMSB10, TMSB4X, TPM2, TPM3, TPM4, TTR, TUBA1B, UBE2N, VCL, VTN, YWHAZ
Column: mmc5.xlsx-Supp_Table_8-Unnamed_4

Genes (64): AASS, AFM, AGRN, ALB, ALDH6A1, ANPEP, ARL3, C3, CAPG, CASP6, CAT, CDHR2, CFI, CLIC4, CYCS, CYP2C19, DPP4, ECI1, EPPK1, ETF1, F2, FABP4, FCN3, FGG, FLNA, FLNB, FLNC, FMO5, FN1, GALE, HPX, HRG, HSPG2, ITIH2, KNG1, LAGE3, LAMB2, LRG1, ME1, MECP2, ORM1, ORM2, PAICS, PEBP1, PHYHD1, PLIN1, PLIN2, PROS1, PSMC4, PTGES3, RAI14, S100A8, S100A9, SAT2, SERPINF1, SPTB, TBC1D23, TRMT112, UBA5, UBE2D3, UCHL5, UFD1, UMPS, VPS13A
Column: mmc9.xlsx-Supp_Table_15-Unnamed_4

Paper: PMC12147855
